Paper: PMC13198703
Source: Rummagene, which extracts columns of genes from supplementary tables. Genes are given as human symbols even where the study used another organism, and not in the table's order.

Column: v1.xml-TABLE_2-Linear_part
Genes (6): CCNA2, GLI2, GNG7, GSTM2, JAG1, VEGFC

Column: v1.xml-TABLE_2-Unnamed_3
Genes (7): ABL1, CALM3, CCNE2, GNG4, IL2, ITGA6, PDGFB
